Paper: PMC7455128
Source: Rummagene, which extracts columns of genes from supplementary tables. Genes are given as human symbols even where the study used another organism, and not in the table's order.

Column: jciinsight-5-137571-s215.xlsx-Sheet1-Supplemental_Table_2_Genes_altered_by_anastrozole_and_E2_in_T47D_cells_FDR_0_05
Caption: Supplemental Table 2
Genes (471): AR, ZKSCAN1, CNDP2, ESRP1, VIRMA, BCL2L1, ASPH, VEGFA, DENND11, MIA3, LMLN, COASY, JMJD1C, PARP10, LANCL1, RBL2, AGRN, UACA, ADGRG1, KRT23, HSPA13, CHD2, MUC1, ZFYVE26, EIF5A, PDXK, DCTN1, HSPA5, TC2N, EIF2A, POLDIP2, TUBA1C, TAF7, TMEM132A, CUEDC1, TMED3, PRKCSH, MCM2, KTN1, PPP1CA, NAP1L1, PGD, RAB6A, SCOC, IFI6, BOD1L1, PLEKHF2, RABL6, NEBL, PYCR1, SCYL2, SH3YL1, TMEM184B, KLHDC3, HIP1R, PDK1, SLC7A5, TFF3, SLC29A2, STAT1, SEC16A, LTBP1, ZNF12, CLCN3, HERC2, RHOB, AHCY, ST6GAL1, PUF60, NELFB, APEH, GMFB, PHF3, PRPF39, LUC7L3, QPRT, USP8, BNIP3L, DHCR7, NFKB2, CANX, KDM7A, CCNG1, HSPB1, TALDO1, NHERF1, SF1, ZNF770, PGR, ACTB, ZNFX1, CRISP3, LTA4H, TFAP2C, MCM3, SPAG9, ARID4A, PEX19, JUP, CHD3, GBA1, DHX40, CFB, GSN, FUS, OLFML3, FNBP4, PAN2, UQCRC1, SNRPB, CYB5B, OTUB1, NUSAP1, JTB, TMEM109, LDLR, PLOD2, TK1, DSG2, TCEA1, LLGL2, TOMM20, DBNL, ZHX1, HILPDA, TUFM, HSPA8, SCRIB, MYBL2, GNB2, USO1, PPDPF, FXR1, PRDX5, YEATS2, TPX2, U2AF2, KIF1C, ARHGDIA, GNG11, AKT1, SURF4, LAMP1, RBPJ, TSTD1, TACC3, U2SURP, PHF21A, RPL8, RAB3GAP2, RUSC1, COPS2, EHF, CLUH, DMXL2, ECH1, POLE, HCFC1, SLC25A1, SFPQ, NCOA3, EEF1D, CREB3L4, HSP90B1, ARIH1, EVPL, SMARCA4, CXCL12, MVD, GPBP1, IGSF3, CEP57, SMC3, ATP2B4, TGFBR1, KLHL24, CNBP, PREX1, EP400, TAB3, UBR5, LRP10, NUMB, SREBF2, SLC38A10, RAB11A, RRM2B, AMZ1, ST14, SSH3, CIZ1, MAP3K1, RFC1, DYNC2I2, AP3D1, PTPA, HM13, TRAF7, STRBP, TAOK2, HK2, PPP1R12A, FTL, DTL, ACSS2, TRIM25, TPD52, DCTN4, LMAN1, ADAM15, SKAP2, BBX, LARP4, APRT, PFN2, SDC2, UGCG, PPP4C, PAIP2, HDGF, GTF3C1, PCBP1, PPP2R5A, IQANK1, EIF3E, TXNIP, ACLY, PLXND1, ITPK1, SNX30, EBP, UBE2E1, CYBC1, OXR1, NUP188, ATAD2, AKT2, PIK3R1, RSL24D1, H1-0, CD63, DAB2IP, CSNK2A1, CTDSPL2, TKT, OGA, SLC40A1, RAB18, CHMP1A, PREPL, CHD6, TRMT112, SLC39A1, DARS1, MCL1, NDRG1, SLU7, WSB1, FYTTD1, ANP32E, PLK2, CKAP2, PCNP, HNRNPM, CYBRD1, MEGF9, OAS3, NECTIN1, BTG1, ERO1A, KLHL12, KMT2D, SLC25A36, PSMA7, SNX2, SPTBN2, GPATCH2L, CCNT1, MAT2B, PTPN14, NAMPT, SPTLC2, POLD2, GREB1, ARRB1, SERINC2, PFN1, KDM3A, CHCHD2, SLC35B2, ATXN7L3, WWC3, GOLGA3, MCM4, CORO1B, CELSR3, TAPBP, MX1, SMYD2, TTC14, HID1, RCC2, FLII, SRSF2, PCMTD1, SQLE, SAPCD2, LMNB2, SFXN2, SLC1A5, SLC4A7, CYP51A1, IQCE, NPLOC4, TAB2, NDST1, SREBF1, BNIP3, NACC1, MMAB, WDR90, SPINK5, SAT1, CPSF6, PCNT, SHISA5, NBEAL2, ANP32A, MKRN1, TMEM141, MARCHF7, ADAR, NBR1, PICALM, SYNGR2, MYORG, PSMC3, PSMD2, PXN, SPDEF, MKNK2, MAL2, PPM1K, ALDH3A2, ARMC1, RB1CC1, NUCB2, PPP2R1A, NSD3, EIF3B, NET1, ATG2B, PLXNB2, PRDX2, CUL4B, ABCA3, STAG2, CELSR1, DAG1, S100A16, TIPRL, TOP2A, MYO1C, EEIG1, ATP2A3, TMEM123, CNOT12, PJA2, VAMP3, MAPK6, NDUFB11, NMD3, STARD10, SGSM3, ZNF217, FDPS, SERF2, FASN, REEP6, GPR160, YES1, KIF5B, LSS, CCP110, CSDE1, OGT, S100A11, HELZ2, DENND4C, PDK3, ZNF512B, PHGDH, TAX1BP1, STX3, RAB1B, EPPK1, SLC6A6, YTHDC1, RSRC2, SCD, CITED2, CCNL1, ATAD1, ARHGAP5, PNRC2, HMMR, EIF4B, SACK1H, FNBP1L, P4HA1, EIF4G1, NUP210, MED13L, IRF6, HNRNPAB, FEN1, EIF4A2, PXDN, PIP, SEPTIN9, EEF1A2, MORC3, OGDH, RPLP2, PTPN12, BST2, PLXNB1, MTHFD2, SRCAP, RAP1B, SLC2A4RG, LIMK2, LARP1, GINS2, CDK1, ARHGEF17, BCL9L, CAPN1, EGLN1, TPBG, RSF1, TNK2, GSTM3, ARRDC1, CNOT8, CCAR2, ESYT1, OPTN, PLEC, COX6A1, ESRP2, APPBP2, PRKAR1A, CFL1, DEGS2, RACGAP1, TMEM97, BLTP2, PPP1R2, CDC73, CLMN, PLP2, GRPR, COX8A, NFAT5, TM7SF2, ZNF24, HSDL2, DDX50, NFIC, CALCOCO1

Column: jciinsight-5-137571-s215.xlsx-Sheet1-Unnamed_6
Caption: Supplemental Table 2
Genes (1160): LTAP1, CBX1, BDP1, FAM91A1, FYTTD1, YY1, EHMT1, ZNFX1, ZNF552, SKP1, FHL2, ABCC5, HNRNPC, CDC42BPB, SATB1, HEXIM1, ZNF395, CELSR1, MAGED1, YES1, SUPT5H, ASPM, HNRNPH3, CNOT8, STAT6, THRAP3, CD9, ZNF146, ST13, PI4KB, NPM1, PPP1CC, BNIPL, SERF2, HSP90B1, SUMF1, SDCBP, CALU, OLFM1, RBM27, HIF1A, POM121, IRF6, KIF5B, HSPD1, CPSF6, SF3B3, NAA50, STAG2, PDK3, RNF187, TLN1, HIP1R, PRPF39, REEP5, NUSAP1, MAPRE1, MX1, CANX, MKRN1, CLDN3, LLGL2, HMMR, ATP6V0C, PKM, LNPK, ANP32A, YEATS2, ARPP19, TMEM132A, STARD10, PGK1, NUCB2, ABCA12, STAU2, UBA1, PIEZO1, FBXO45, ADIPOR1, LMO4, TMED3, YIPF3, LARP1, MXD4, OTUB1, CYBRD1, CNIH1, PIK3R1, USP8, SCRIB, EVPL, ACSL3, TNS2, SGSM3, UQCRC2, GNB4, ATP1B3, SLC25A1, HERC2, UACA, EIF2S2, KPNA2, PAICS, WWP1, HNRNPM, WSB1, SCYL2, SPAG5, GREB1, CD46, AMFR, FXR1, SEPTIN8, TOMM20, ATP6AP1, CYB561, SRSF3, CLUH, SON, MLLT6, DARS1, SKIC3, DCUN1D1, ZNF217, BMS1, OAS3, RBBP8, LMAN2, NCOR2, NUP188, CLU, NBR1, TBL1XR1, SNX30, OLA1, SLC29A2, PPP2CA, NBEAL2, MVD, MAVS, RAB11FIP4, APMAP, PCDH1, CD47, SLC39A7, ELAPOR1, NUP133, CD82, STX6, NOP56, RPLP2, ATP2C1, PICALM, CREB3L4, TK1, KDM3A, MLPH, RRM2B, AK4, CYFIP1, PLXNA3, BPNT1, KIF20B, DCTN1, RABL6, MARK2, PRKCSH, GRHL2, SMARCA4, RCOR1, SLC4A7, SACK1H, PCM1, CTTN, CSNK1D, GSTM3, HSPB1, COX6A1, IGFBP4, VCL, TBC1D16, MAL2, DPM1, ZNF12, PTGR1, NUCB1, PEX6, OGT, SLC6A6, XRN1, AHSA1, UBXN7, WDHD1, VAPA, NRDC, TCEA1, EP400, RAD21, AP2A1, HLTF, SMG5, CUL4B, MIA3, SMAD5, RNF114, NPNT, CFL1, PREPL, ADGRG1, TLE5, RDH11, JMJD1C, ADAR, CLDN4, YME1L1, VDAC2, CD151, KIF1C, PDCD4, HGS, AFF4, PSMD5, KTN1, SEPTIN9, NUDT21, DNAJC5, TNPO1, NSD1, TPT1, NEK7, SCUBE2, FTH1, ZNF512B, PCNX3, FBRS, SLC38A10, MAPK6, MCM3, LIMK2, GMFB, TRRAP, WBP1L, RPL8, UBA6, SRSF2, SPINT2, ST14, PXDN, CIRBP, GCN1, LDLR, PATL1, RRM1, DVL3, NOP53, PHGDH, NELFB, ANKRD52, HSD17B12, SYVN1, IRF2BP2, GSE1, KIAA1143, PCNP, SYT7, GRPR, U2AF2, ANXA9, ARL8B, PSME3, SLC35A4, SET, PCF11, UBE2E1, MYO5C, ERGIC1, SLC40A1, ESR1, NCAPG2, ARFGAP2, ZBTB21, MTCL2, SSH3, DDB1, NPC2, AP3D1, GPBP1, UGCG, DCTN4, SF1, MEGF9, PRRC2A, BNIP3L, MAPK9, RYK, SMC3, CREG1, SCYL1, STRBP, MPP7, CSE1L, RBPJ, NRIP1, VPS35, SEPTIN7, USP22, TSTD1, TPD52, FEM1C, CLIC1, CDC42EP4, HNRNPF, HSPA4, GRK2, RHPN1, RCC2, PLS1, KDM5B, PTBP1, HOOK1, DBI, NPLOC4, UCP2, SUZ12, FASN, COPS2, GPAA1, PLOD2, NUP214, POLDIP2, NET1, ERBB3, PPL, STT3B, SLC2A4RG, NECTIN1, STRN, GOLGA2, NACA, PTP4A1, TMEM63A, SLC44A2, GBA1, PCNX1, AGGF1, ENSA, PPP1CB, TWF1, CRISP3, PREX1, PRRC2B, CPD, SFXN2, H2AJ, MKI67, SMC2, PTEN, SERPINA1, TRAPPC6B, DENND4C, SH3GLB2, KIF23, ARHGAP29, KRT19, COG4, CYBC1, INSIG1, CD164, GOT1, SLC39A1, EIF3H, COASY, SUPT6H, PSMB4, RAB3D, INPPL1, GRN, NUP155, ZNF148, TMEM109, RAI1, IVD, B4GALT1, AMZ2, PHTF2, SAT1, CEP57, SGSM2, ZMIZ1, CIZ1, BNIP3, EP300, ADD1, EFTUD2, JUP, EIF3M, WIPI1, BLTP2, HSDL1, ANKRD12, PPM1K, SCARB2, GLB1, PARD6B, ANKFY1, H2BC12, ALDOA, RRBP1, HELZ2, MAP1LC3B, AIDA, RFC1, RB1CC1, AGRN, NPEPPS, ACLY, ZBTB7B, CYP1B1, HSPA5, MTREX, CPSF7, TCAF1, SNRPB, ZKSCAN1, AK2, PEG10, PSMA4, H1-0, HSPA13, PFKP, SLC25A29, GPD1L, RAP1B, HDGF, DDX23, HSPA9, TM9SF4, ANLN, STC2, EHD1, PRKAR1A, OGA, MAPK1, LTBP3, DEK, RXRA, DMTF1, EPCAM, PRPF19, AHCTF1, SHANK2, TUBA1A, RSF1, SRSF1, GNAI2, SUB1, PPP2R1A, HSP90AA1, TNRC18, KLHL12, LBR, NFKB2, GLYR1, SUCO, SDHD, TPR, ANXA6, SYNGAP1, SSR1, AHCYL1, UCHL5, PNISR, SUN1, MSL1, APOE, ERBIN, CAPN1, DAB2IP, GPI, RACGAP1, MYBL1, OPA1, FBXO21, SEC61A1, PIGT, CBX3, XPOT, HSDL2, ATP13A3, TAPBP, CEP170B, PERP, ATP2A3, PTK7, TALDO1, SLC35B2, LTN1, UBE3A, TMED10, AR, RRM2, ADCY6, RGL2, PPP1CA, CTSA, H3-3B, SFPQ, HILPDA, INTS1, ZHX1, ATAD2, GLUL, RPS16, CALM2, KIAA0319L, PRPF40A, HMGB2, ERLIN1, STX3, SNW1, ARRB1, MTHFD2, MMAB, RPL22, IQANK1, RALY, RNF14, TMC6, ZSWIM8, CEP55, HIF1AN, PYGO2, RPS15, TFF3, ST6GAL1, NPDC1, NHSL3, VDAC3, MAT2B, LAMB2, FKBP8, ARRDC1, BIRC2, EWSR1, VPS39, MCM4, ARID4A, MAZ, HK2, PEBP1, PLEC, VPS8, ABCF3, KDM7A, LRP10, DPY19L1, CDC37, ATF6B, MAPT, IVNS1ABP, MED13L, ARF3, MAP3K1, CDC73, CKAP5, AHNAK2, CTSF, NDUFB11, ETF1, PIAS3, IBTK, NOTCH3, ERBB2, PIP4K2B, FYCO1, TFAP2C, LRIG1, NIPSNAP2, EIF4A2, CNOT12, CCAR2, NMD3, DIP2B, ATP5IF1, LAMP2, PTGFRN, DNAJB11, CHCHD2, CELSR3, RBFOX2, RAB14, STAT2, SEMA3F, DDR1, MSMO1, GGH, GPRC5C, RMND5A, KIF11, USP1, MAT2A, GOLGA3, FEM1B, ARFIP2, ARL6IP5, PPT1, PSMC5, TMX1, S100A16, PXMP4, PLD3, NIBAN2, ACIN1, TAB2, MICB, IFI6, SOX13, PTPA, WAPL, NCKAP1, CPT1A, ZFR, KCTD3, PI4KA, CAND1, VAMP3, NUCKS1, KIFC2, PRPF6, CLIP1, NIN, BAG6, BBX, PCMTD1, NARS1, MDH2, TAOK2, TFAP2A, BTG1, SLU7, PLXNB2, BCL2L1, PDPR, PTBP3, CYFIP2, SSR3, CNDP2, CGN, ANP32E, VEZF1, G3BP2, PDK1, TM7SF2, PPP2R5A, VIRMA, UPF1, RPL28, S100A6, RBM17, SPDEF, SLC22A23, OXR1, BTAF1, TOP2A, CYCS, TJP3, RDX, TIPRL, ARHGAP5, TASOR2, CLCN3, LMLN, CCT8, SBDS, MTCH1, ILF3, EFHD1, NUP107, H2AX, KDM5C, SERP1, PUF60, ATXN7L3, PRDX5, PFKFB3, SDC2, MYORG, GNA13, SMARCD2, NFIA, PPP4C, TUFM, CRAT, EXOC5, CRIP1, PPDPF, SPTBN2, TNKS2, GNB2, PLXNB1, PUM2, VDAC1, CNBP, POLE, TKFC, CXCL12, SPCS3, TMED5, DAG1, ACTB, GDI1, HID1, TRMT112, ECH1, ITCH, KITLG, HLA-E, TMEM94, CHEK1, MPC2, DDX50, CTSD, SRP54, ADK, S100A11, CCNY, CCNT1, NSD3, TAF7, ACACA, EPS8L2, POLR2A, PABPC1, UBB, SEC16A, TAX1BP1, ARIH1, PLS3, OGDH, GAPDH, GET4, SLC25A36, SNX5, LTA4H, PJA2, SNX19, UBTF, SIDT2, YLPM1, CREBBP, CCNG1, LUC7L3, SNX2, TPM3, HNRNPL, CEP350, ARMCX3, AKT2, NCOA4, CHMP1A, FUBP3, KIDINS220, SDF4, NDRG1, AP3S1, SCOC, TMEM141, GNPNAT1, ABCF1, PBX1, SUN2, SERPINH1, AZIN1, KLHL24, GBF1, EFEMP1, CBL, CHD3, CAMSAP2, WDR90, ARMC1, PFKL, ZFYVE26, MIB1, PLXND1, ARHGAP1, SPINT1, PBXIP1, FLNB, RIF1, NFIC, TBCD, WDR45B, NSF, ZNF292, ZDHHC20, COPA, EPPK1, GATD3, PPP1R9B, CAST, SRSF6, HNRNPUL1, EMP2, BANF1, JAK1, EIF1, DIDO1, PAIP2, SURF4, RSRC2, PSMD3, SMYD2, SLC1A5, SCRN1, PAK1, AP2B1, LANCL1, PTDSS1, SRRM2, NACC1, NDUFB5, ASPH, NEMP1, SH3YL1, PRKCI, TXNIP, SPAG9, P4HA1, PPM1A, CLIC4, SUMF2, RBBP7, HM13, CDC42BPG, OBSCN, CDK5RAP3, GOLM1, RAPGEFL1, TMPO, EPRS1, PHF3, GRINA, VPS13D, SHOC2, COPG1, PKN2, RBM3, GLO1, CMTM6, CRIP2, RFWD3, ACTL6A, CCNE2, ACOX1, CDK1, DHX40, CAPNS1, ARHGEF37, SUMO3, ADGRL1, ARF4, APEH, SRCAP, RAB11FIP1, LMNB2, SERINC2, MCM2, CD63, CHD9, PABPC4, TFRC, FLII, ESRP2, MTCH2, ITGB1, LSS, REEP6, GSN, TPM1, DTL, MCM3AP, LMAN1, CTDSPL2, HIGD1A, HEXB, IPO7, WDR1, EDN1, TNK2, TPX2, VAT1, SELENBP1, ELOVL1, CDKN1A, ECE1, RAB6A, MCL1, UBR5, HDAC2, SERPINA6, PPP1R12A, PHF21A, RTN3, LMNA, PRC1, GALNT10, NAMPT, BST2, RFX5, LAMA5, ATP2B4, DSG2, BOD1L1, PTPN14, AMZ1, NAP1L1, SHISA5, QPRT, SLK, SAPCD2, RNF213, DERL1, CORO1B, EIF4B, NFRKB, LASP1, NDST1, ABCA2, TMOD3, ECT2, RAB1B, SETD3, CUL7, ATOSA, ZNF385A, FOXA1, PFKFB4, DHX9, FUS, MYH9, SLC35E2B, SMC4, CAPN2, GTF3C1, CHD2, EIF3E, NUP210, LDHA, FLOT1, ALDH6A1, PCGF3, FANCI, PXN, CSDE1, PIK3C2A, TUBA1C, ZNF770, EDF1, GMPS, HCFC1, CERS2, VEGFA, DHCR7, MAN1B1, HIPK1, IDI1, FDFT1, WWC3, EEF1D, CCP110, BCAM, ADAM10, PTPRF, ERLIN2, TP53I3, PFN2, BUB3, EIF6, RPS3A, U2SURP, RAB5C, KRT7, TRIM8, HMG20B, OPTN, ADAM15, CRKL, PDXDC1, RARA, SIAH2, EEIG1, MYO19, LETMD1, MORF4L2, SLC29A1, NDUFV1, CENPF, HECTD4, CYB5B, CALR, TRIM25, FBXO32, JTB, ABL1, CUEDC1, ERO1A, IGSF3, CKAP2, DDX21, ATP6AP2, PAM, PPFIA1, SMARCA5, FLNA, NIPBL, DHCR24, PFN1, RNF168, ITGB4, DAAM1, HSP90AB1, SREBF1, IQGAP1, UBE2V2, MYO1C, HMGCR, MED13, CALCOCO2, DDOST, SYNGR2, GDI2, IQCE, RTN4, CD24, GOT2, SBNO1, PYCR1, KRT8, CANT1, EGLN1, CTDSP2, ISYNA1, LSM14B, ZNF84, MUC1, EIF2S1, RHOB, PTP4A2, MTA2, PRDX2, DLGAP5, KIF13A, SEC24C, ELF5, STAT1, NELFCD, TTC39A, ATAD1, EIF2A, CLPTM1L, ZRANB2, ARFGAP1, OXSR1, STMN1, PPME1, FMN1, AHCY, BHLHE40, ARF1, ALDOC, B2M, USO1, PROM2, RABEP1, ARHGAP11A, KMT2D, CAP2, PDXK, CPSF1, TACSTD2, PARP10, TCF25, BCL9L, PTGES3, PTPN12, ADAM9, IL6ST, DMXL2, FNBP4, PIK3R3, BAZ1A, SUMO1, ARHGEF17, UBP1, GHITM, AKT1, UBA2, PPP1R2, RNF40, RSL24D1, MKNK2, USP32, ACTN4, MIMS2, ECHS1, TP53BP1, TACC1, RUSC1, MYL12A, NRBP2, LTBP1, EIF4G1, TAOK1, SREBF2, TRIM28, SPTLC2, BAHD1, SLC4A2, LRRN3, RB1, SNAP23, MED14, NUMA1, ATP6V0A1, GPATCH2L, PGD, CORO1C, KNTC1, SF3B4, BZW1, ARHGDIA, GPX4, DEGS2, ATP9A, DYNC1I2, DERA, TP53I11, CSNK2A1, TMEM184A, UBR7, ZBTB41, MAGED2, KNL1, NCSTN, MGP, ATG13, ARL6IP1, CCNL1, PCNT, WDR6, TMED9, DBNL, APRT, CLSTN1, TMEM123, DYNC2I2, EXOC7, TSC22D1, SKAP2

Column: jciinsight-5-137571-s215.xlsx-Sheet1-Unnamed_12
Caption: Supplemental Table 2
Genes (504): CHD3, HAX1, SERPINA6, SPDEF, PPFIA4, TALDO1, RAB5C, PDCD4, KDM3A, EVPL, TMED3, NRIP1, RBM17, ALDH6A1, CDK1, MGP, MCM4, MAGED2, BCL2L1, GDI1, DHX9, NFKB2, MAP4, RARA, RAB6A, TAPBP, GTPBP2, GALNT10, DNAJC13, ERGIC1, TP53BP1, ZNF552, TPX2, PBX1, GOLPH3, LMO4, CRKL, GPI, SYNGR2, SLC4A2, SERPINA1, USP53, SLC4A7, MAPK6, PFKFB3, ASPH, ALCAM, SPAG9, BLTP2, SATB1, SLC38A2, H2AZ2, TIMP2, AKAP11, NPEPPS, INPPL1, RNF187, RAB11FIP1, EIF3E, DSG2, DAB2IP, PAN2, PDE4DIP, ACTG1, IFI6, BNIP3, COPS2, ASAH1, SLC25A36, PEX19, GOLM1, CDK5RAP2, CLDN4, TPM3, PDK3, SLC16A3, MRPL49, VEGFA, REEP6, RHOB, NMD3, PSMD5, ZFP91, RAB11FIP4, KIF11, INF2, TCAF1, TMEM167A, MAPT, WWP1, DHCR7, PXN, SAR1B, MAP1LC3B, LRP1, HILPDA, CELSR3, CNN3, SLC22A23, TRIM25, PPM1K, FBXO32, HSP90B1, EPS8L2, FNBP4, PRAME, SUMF1, EIF3D, FHL2, VDAC1, ZNF12, ARFIP2, FYTTD1, CTSD, ARHGEF2, HMGB2, LYPLA1, SIAH2, NDRG1, ZNF385A, GBA1, SHTN1, ARHGAP11A, CAPN1, HNRNPM, HNRNPR, OAT, PXMP4, CHORDC1, GAPDH, CCNG2, HLA-E, TOP2A, GREB1, MXD4, BHLHE40, DTL, TPM1, SLC3A2, RAB3D, CORO1B, RSL24D1, HELZ2, DBI, ECH1, ATP2A3, SEPTIN8, CEP57, AMFR, ERO1A, OPTN, CYCS, EGLN1, PLOD2, VAPA, ANXA6, UBP1, ICMT, CYFIP2, SFPQ, KCNK2, SDC2, CANT1, HEXIM1, SHC1, TMEM97, LRP10, SERPINH1, WDR6, MTHFD2, PDPR, BCAM, SLC38A1, SON, S100A6, OGT, IQGAP3, LDB1, SPTBN1, TMEM123, KLHL24, JAK1, ANP32B, KPNA2, UBC, STC2, TMC6, IRF2BP2, BST2, BRWD1, NEMP1, MICB, RAB30, PHF21A, MED13L, TMEM63A, DPY19L1, SOX13, SDCBP, HNRNPF, JPT1, H3-3B, CYB561, CNBP, ARRDC1, TAX1BP1, ACSL1, CFB, HMMR, DLG5, CACNA1H, B4GALT1, HNRNPC, MKNK2, SLU7, STARD10, PCNT, PAM, SSH3, IRF6, SLC39A7, EIF2AK4, ZNF395, EIF1, ALDOA, PALLD, TXNIP, CTDSPL2, C14orf132, AIDA, DIP2B, SLC29A1, EIF3M, TRIM28, RACGAP1, PPP2R5A, GRSF1, NBEAL2, ABCC5, NDST1, PDXDC1, LGALS1, ELAPOR1, ANP32E, IGFBP4, RAPGEFL1, PCNX3, SACK1H, PFN2, PABPC4, UGCG, LIMK2, SHANK2, STAT1, CLIC1, MAGED1, SMYD2, HSPA5, PPME1, EDN1, MMAB, DAG1, MCM3, ATAD1, ULK1, LAMB2, PPT1, CPT1A, HCFC1, TMEM87A, CKAP2, GAA, RSF1, SPTBN2, ATIC, FTH1, TGFBR1, HSDL2, KIF1C, MEGF9, RBFOX2, POGLUT3, CDH3, QPRT, EFEMP1, PNMA1, IGSF3, LSS, ABCA3, OAS3, ECE1, SEPTIN9, PKD1, PLXND1, MVD, GSTM3, SLC29A2, OGA, IQANK1, CORO1C, GLB1, UGGT1, KDM1A, ENO1, KDM4B, GTF3C1, CIT, BSG, ADGRG1, WSB2, FMN1, KDM5B, CERS2, ELF5, SNAP29, DHCR24, RB1CC1, HNRNPH3, ERBB2, NAP1L1, ITPK1, PAPOLA, PIK3R1, CXCL12, MAPK1, SRCAP, CTSA, FDPS, NDFIP1, SLC39A1, CLU, NHSL3, RPL39, WDR45B, FTL, PLXNB2, PFKFB4, TMEM184A, PTMA, P4HA1, PTPN14, CDKN1A, VDAC2, MCM2, DERA, RUNX1, MCL1, SQLE, LY6E, LETMD1, FKBP10, AZIN1, ETFA, ZKSCAN1, SKA2, TIPRL, ESRP2, ARIH1, FASN, B2M, LTBP1, SCD, CITED2, TP53I3, SMARCA1, SAT1, SPAG5, IQCE, TNFAIP2, HID1, EIF4A2, GOLGA3, EMP2, SEL1L, ABCC11, WSB1, CNDP2, RBBP8, MYBL1, H2BC12, ATP2B4, DLAT, NDUFB11, FXR1, PTGFRN, PGK1, S100A11, ELOVL5, PABPC1, ACSS2, CCAR2, ARHGEF37, DDX46, PLXNB1, EXT2, HSD17B12, MYO5C, ARL6IP1, ACACA, SNAP23, PSMD2, THSD4, ZNFX1, WIPI1, RAB1B, WASF2, VCL, FKBP4, TNRC18, BTG1, QSOX1, SLC6A6, AP2B1, VAT1, HLA-B, DBNL, UBR5, TMEM132A, OTUB1, TRPM7, CD164, DLGAP5, ACLY, MYORG, AK2, KIAA0319L, ATXN7L3, TUBA1A, CCNB1, SEC16A, AMZ2, HSP90AB1, OLFM1, ABCA12, PCF11, PDK1, NAMPT, TFAP2A, TOMM20, DEGS2, MYO1C, AR, ACTL6A, CD81, CD24, PLEC, PARP10, SNX30, ACOX1, PTEN, PGD, BNIP3L, CD82, NUSAP1, PROM2, PCDH1, TTC3, SREBF1, TMEM135, SREBF2, GALNT2, ZC3H11A, PIK3R3, GGPS1, PDS5A, MAT2A, LMLN, VPS13D, RNF114, RABEP1, PFKP, REEP5, YEATS2, TM7SF2, SC5D, SPINT1, STRBP, JAG2, ANXA9, ARRB1, NPM1, ZC3H14, EBP, ZFYVE26, HK2, DST, TNIP1, GRIK3, BCL9L, CD9, H1-0, RNPEP, EXOC7, SKAP2, MX1, ALDOC, DDX50, TMTC3, CREB3L4, GPD1L, PAIP2, RPL11, RPL12, PPP1CA
